Paper: PMC11040780
Source: Rummagene, which extracts columns of genes from supplementary tables. Genes are given as human symbols even where the study used another organism, and not in the table's order.

Column: 12885_2024_Article_12245.nxml-Table_1-Gene
Genes (10): CD3E, CLTCL1, CASP2, CAAP1, CEBPB, ZBP1, HERC1, OGG1, PPP1R15A, RB1

Column: 12885_2024_12245_MOESM1_ESM.docx-1-Gene
Genes (11): ZBP1, PPP1R15A, HERC1, OGG1, GAPDH, CD3E, CEBPB, CLTCL1, CASP2, RB1, CAAP1
